Paper: PMC6249785
Gene lists read by software from the paper's tables and supplementary files (Rummagene). Names were converted to human gene symbols, whatever the organism studied; row order is not kept.

Column: 12864_2018_5237_MOESM2_ESM.xlsx-Original_data-Unnamed_4
Caption: MSeB610 vs CONT embryos showed a total of 559 genes in the PEB, with **2**  Table S2. Complete list of expressed genes related with MSeB610 vs CONT, OSeB610 vs CONT, and OSeB610 vs MSeB610 comparisons. (XLSX 508 kb)
Genes (522): ABCC3 ABT1 ACOT4 ACSF2 ACTC1 ACTR6 ADAM12 ADAT2 AGPAT5 AGTPBP1 ALDH3A2 ALG12 ALG2 ALMS1 ALPI AMZ2 ANAPC1 ANTKMT ANXA2 AP2S1 ARF4 ARFGEF1 ARGFX ARHGAP36 ARIH2 ARL10 AS3MT ASB3 ASB6 ASF1B ATAD1 ATP10D ATP1A3 ATP5MC1 ATP6V0E1 ATXN3 AUP1 AXL AZIN1 BCKDK BCL2L11 BCLAF1 BEX2 BLTP3B BPTF BRI3 C18orf21 CALD1 CARD14 CASP3 CATSPER2 CCDC93 CCNC CCT3 CCT4 CCT6B CD1B CD36 CD47 CD55 CD59 CDK1 CDK8 CDV3 CELF4 CENPE CEP126 CFAP20 CFAP97 CGN CHCHD2 CHIC2 CHURC1 CKAP2 CKS1B CLK4 CLMB CMTM7 CNNM1 CNOT1 CNOT11 CNOT7 COA3 COPB1 COPS3 COPS7A COQ2 COQ6 COX4I1 COX7C CPNE1 CPVL CRTAC1 CRY1 CSNK1A1 CSNK1G2 CTNNA2 CTSK CTTNBP2NL CUTC CXCL14 CXXC5 CYB561 CYRIB DARS1 DDB2 DDX18 DDX42 DEDD DENND2D DERA DHX29 DLC1 DLG3 DNASE2 DNPEP DPP8 DPY19L4 DTD2 DUSP1 DZIP1 EDN1 EEA1 EEF1A1 EEF1D EFR3A EIF1 EIF2AK4 EIF2S1 EIF2S2 EIF3G EIF3J EIF3L EIF4E EIF4E2 ELOC EMSY ENAH ENPP1 ENSA ENY2 EPB41 ERBB2 ERGIC1 ETFA EXOC4 FAM107B FAM174A FAM32A FARSA FARSB FBXO33 FBXW2 FEZ1 FKBP4 FOLH1 FOS FRZB FST FYN GAB2 GALNT11 GCLM GCN1 GK GLOD4 GMFB GNPDA1 GOLGA2 GOLT1B GOSR1 GOT2 GRHL2 GSK3B GSTM3 GTF2A2 GTF3A GTF3C6 HAAO HACL2 HAS1 HDAC1 HDAC9 HDDC2 HLCS HMGCS1 HNRNPA1 HNRNPA3 HNRNPF HNRNPH3 HSD17B14 HSDL2 HSP90AA1 HSPA8 HTR4 IDH3A IDI1 IL17RE ILRUN INTS10 INTS11 IRF3 IZUMO3 KAT8 KDM5C KLHL20 KLHL28 KRT27 LAT LCMT1 LCMT2 LENG9 LGMN LHX1 LILRB3 LONP1 LXN M6PR MAK16 MAMDC4 MAN2C1 MAP1LC3B MCL1 MCMBP MEIS1 MELK METTL21A METTL8 MFAP1 MFF MGP MICU1 MIEN1 MKRN2 MPHOSPH8 MPHOSPH9 MPZL2 MRPL11 MRPS11 MRPS14 MRPS17 MT-CO1 MTCH1 MTCH2 MTO1 MTRES1 MYEF2 MYO1B NAA10 NAA25 NAA38 NAP1L1 NCAM1 NCF2 NDUFS3 NDUFS6 NEK1 NET1 NEURL3 NFIC NHSL2 NID2 NIP7 NLK NME2 NMNAT1 NOC4L NSMCE4A NSUN2 NTRK2 NUDT16 NUDT19 NUDT4 NUFIP1 NUP155 NUP210 NUP37 NUP54 NUP85 NUS1 OAF OAZ1 OGT OLA1 OR1J1 ORAI1 OXCT1 OXSM P4HA2 PA2G4 PAAF1 PAK1 PAN2 PAPOLA PBK PCBP2 PCCB PCGF5 PDCD5 PDE8A PDIA5 PDLIM1 PELI3 PFN1 PGLS PGM2 PGM3 PGM5 PGP PGRMC1 PIEZO2 PIGY PLEKHA1 PLPBP PLPP1 PLRG1 PMPCB PMVK PNPLA2 PNPLA4 POGK POLD1 POLR3B POLR3D POLR3GL POU3F1 PPAT PPIG PPM1A PPP1R1B PPP2CB PPP6R1 PPWD1 PRAP1 PRDM14 PRDX2 PREP PRICKLE2 PRKCI PRPF38B PRPSAP2 PRR14L PRSS12 PSENEN PSMA6 PSMB4 PSMD12 PSMD8 PTCD3 PTH2 PUS10 PYGL RAB13 RAB1A RAB2A RAB39B RAB3IP RAD9A RALGPS2 RAN RARB RARS2 RASA1 RBM34 RBM39 RBPJ RCN2 REV1 RGN RGS12 RNF11 RNF111 RNF139 RNF14 RNMT RP1 RPL13A RPL14 RPL22 RPL31 RPL36A RPL8 RPS17 RPS24 RPS3A RTN4IP1 RUVBL2 RWDD1 RYBP SACM1L SAFB SAMD4B SAP30L SBDS SCAMP4 SCARB2 SCYL3 SDCCAG8 SDF2 SEC14L2 SERINC1 SERINC3 SERPINC1 SF3B2 SFMBT1 SFT2D2 SGPL1 SH2D5 SH3GLB1 SIN3A SIRT3 SKA3 SLC16A1 SLC25A15 SLC25A17 SLC35A5 SLC36A3 SLC41A1 SLC67A1 SLC6A8 SLC71A1 SLC9A9 SMAGP SMARCC1 SMPDL3A SNRPB SNRPB2 SNX18 SNX5 SNX7 SOWAHB SOX15 SP1 SPCS1 SREK1 SRM SRP72 SRSF5 SRSF9 SSR2 ST3GAL5 STAG2 STAM2 STAT3 STRADB SUCLG2 SUPV3L1 SYCP2 TAF4 TBC1D31 TBC1D9B TBCB TCEA1 TCEAL4 TCEANC TFAP2C TFAP2D TGDS THBS3 TIMM8A TIPRL TLK1 TMED9 TMEM106C TMEM129 TMEM174 TMEM37 TMIGD1 TOMM22 TOR1B TPD52 TPM1 TPM3 TPST2 TRAPPC2 TRAPPC3 TRAPPC6B TRDMT1 TRIM27 TRIM50 TRIML2 TRNT1 TSPAN3 TSPAN9 TSR3 TTYH2 TUBA1A TUBA4A TUBA8 TUBB2B TUBGCP6 TXNDC17 TYK2 UBA2 UBA5 UBE2K UBE2Q1 UBE2R2 UQCRB UQCRC1 USP45 UTP18 UTP4 VEZF1 VPS53 VTA1 WAC WDR12 WFDC1 WWP1 XPA YIPF6 ZBTB10 ZNF106 ZNF165 ZNF182 ZNF207 ZNF500 ZNF554 ZNF711 ZNF79 ZYG11A

Column: 12864_2018_5237_MOESM2_ESM.xlsx-Original_data-Unnamed_9
Genes (2314): A2ML1 AARS2 AASDHPPT ABCB10 ABCC3 ABCC4 ABHD11 ABHD17C ABHD18 ABHD5 ABI1 ABRAXAS1 ABRAXAS2 ABT1 ACADL ACADM ACADSB ACADVL ACAP2 ACAT2 ACBD6 ACLY ACO2 ACOT13 ACOT4 ACOT6 ACOX1 ACOX3 ACP6 ACSF2 ACTG1 ACTL6A ACTN1 ACTN4 ACTR3 ACTR8 ACYP1 ADAM10 ADAMTS1 ADAMTS8 ADAT1 ADAT2 ADCK2 ADD1 ADGRG6 ADH4 ADIRF ADK ADM ADNP ADSL AEBP2 AFDN AFF4 AFG2B AFTPH AGO1 AGO2 AGPAT5 AHSA1 AIF1 AIG1 AKAP12 AKAP9 AKIRIN1 AKT2 ALDH18A1 ALDH1A3 ALDH3A2 ALDH6A1 ALDH9A1 ALG12 ALG13 ALG14 ALG6 ALG8 ALMS1 ALPI AMDHD2 AMOT AMZ2 ANAPC1 ANAPC10 ANAPC13 ANAPC15 ANAPC16 ANAPC5 ANGEL2 ANKH ANKRD12 ANKRD13A ANKRD27 ANKRD29 ANKRD46 ANKRD49 ANKZF1 ANP32A ANP32E ANXA1 ANXA2 ANXA8 AP1G1 AP1G2 AP2B1 AP5M1 APCS APIP APLF APLP2 APOA1 APOA2 APOC2 APOO AQP3 AQP9 ARF1 ARF4 ARFGEF1 ARG2 ARGFX ARHGAP11A ARHGAP12 ARHGAP27 ARHGAP35 ARHGAP36 ARHGEF12 ARIH1 ARIH2 ARK2N ARL10 ARMC1 ARMH3 ARPC1A ARPP19 ART3 ARV1 AS3MT ASAH1 ASAP3 ASB3 ASB6 ASCC3 ASF1A ASNS ASPM ASRGL1 ASS1 ASXL1 ATAD1 ATAD2 ATAD5 ATF6B ATF7IP ATG13 ATG4D ATL2 ATL3 ATP10D ATP11B ATP12A ATP2B1 ATP5F1A ATP5F1B ATP5F1D ATP5F1E ATP5IF1 ATP5MC1 ATP5MC3 ATP5MG ATP5MK ATP5PF ATP6AP2 ATP6V0A2 ATP6V0A4 ATP6V0D2 ATP6V1A ATP6V1B2 ATP6V1C2 ATP6V1D ATP6V1E1 ATP6V1G3 ATP6V1H ATRIP ATXN10 ATXN2 ATXN3 AURKA AXL AZIN1 B3GALNT1 B3GNT2 B4GALT3 BABAM2 BAD BAG1 BAG6 BAIAP2L1 BAK1 BASP1 BATF3 BAZ1A BBX BCAT1 BCCIP BCKDHB BCKDK BCL10 BDNF BECN1 BET1 BEX2 BFSP1 BICC1 BICRAL BIN2 BKGD BLM BLTP1 BMAL1 BMPR1A BMS1 BOD1L1 BOLA1 BOLA3 BORA BPTF BRAF BRAT1 BRD2 BRDT BRI3 BRMS1L BTBD1 BTF3 BTG1 BTG3 BTRC BUB1B BUD13 BZW1 C11orf58 C18orf21 C19orf53 C1GALT1 C1GALT1C1 C1orf174 C1orf21 C21orf91 C2orf42 C2orf76 C4orf33 C6orf136 C6orf62 CAAP1 CAB39 CACHD1 CACNA2D1 CACNG8 CACYBP CALCOCO2 CALD1 CALM1 CALM2 CALM3 CALR CALU CAMSAP3 CAND1 CAPRIN1 CAPZA2 CARD19 CARNMT1 CASP3 CASP6 CASP7 CAST CATSPER2 CAV2 CBR4 CBX3 CBX5 CCDC138 CCDC18 CCDC186 CCDC191 CCDC198 CCDC28A CCDC34 CCDC47 CCDC50 CCDC51 CCDC59 CCDC6 CCDC71 CCDC9 CCDC91 CCDC93 CCDC97 CCN1 CCN2 CCNC CCNE1 CCNG1 CCNI CCNY CCPG1 CCR1 CCT2 CCT3 CCT4 CCT6A CCT6B CD164 CD1B CD24 CD2AP CD47 CD55 CD59 CD63 CD86 CD9 CDC25C CDC37L1 CDC42EP4 CDC42SE2 CDC45 CDC5L CDCA7 CDK1 CDK16 CDK2AP1 CDK2AP2 CDK5RAP1 CDK7 CDK8 CDKN3 CDV3 CEBPZ CELA1 CELF1 CENPE CENPK CENPVL1 CEP120 CEP152 CEP192 CEP44 CEP55 CEP63 CEP78 CERCAM CERS5 CERS6 CETN3 CFAP20 CFAP96 CFL1 CGN CHAC1 CHCHD10 CHCHD3 CHD1 CHD1L CHD4 CHD8 CHFR CHIC2 CHML CHMP3 CHMP4B CHORDC1 CHPT1 CHTOP CHURC1 CIMIP2A CISD1 CISD2 CIT CITED2 CKAP2 CKAP2L CKMT1A CKMT2 CKS2 CLCN5 CLDN4 CLDND1 CLIC4 CLK2 CLMB CLNS1A CLP1 CLPTM1L CLSTN1 CLTA CLTC CMPK1 CMTR1 CNNM4 CNOT1 CNOT11 CNOT2 CNOT7 CNOT8 CNPY2 COA3 COA4 COA5 COG1 COG2 COIL COL1A2 COMMD2 COPB2 COPE COPS2 COPS4 COPS5 COPS9 COPZ1 COQ2 COQ3 COQ6 COX11 COX15 COX16 COX4I1 COX5A COX6C COX7A2 COX7C COX8C CPEB4 CPPED1 CPSF6 CPT1A CRABP1 CREB3L2 CREBBP CREM CRLS1 CRTAC1 CRYZ CSDE1 CSNK1A1 CSNK1E CSNK1G1 CSNK1G2 CSNK2A1 CSNK2A2 CSNK2B CSPP1 CST6 CSTF2T CSTF3 CTCF CTNNAL1 CTNNB1 CTNND1 CTPS1 CTSH CTSK CTSL CTSV CTTN CUL1 CUL2 CUTA CUTC CWC15 CWF19L1 CWF19L2 CXCL14 CXCR4 CYB561 CYB5R1 CYBRD1 CYC1 CYLD CYP26A1 CYP51A1 CYRIB DAB2 DALRD3 DAP3 DARS1 DBI DBT DCAF7 DCAF8 DCN DCPH1 DCPS DCTN3 DCTN6 DCUN1D4 DCUN1D5 DDI2 DDIT4L DDOST DDX18 DDX19A DDX20 DDX23 DDX24 DDX27 DDX28 DDX39A DDX42 DDX46 DECR2 DEDD DEGS1 DEK DENND11 DENND2D DENND4C DENR DEPDC1B DERA DERL1 DET1 DGCR8 DHFR DHPS DHRS1 DHRS11 DHTKD1 DHX15 DHX29 DHX36 DIABLO DIS3 DLC1 DLGAP2 DLGAP5 DMAC2L DMD DMRT1 DMXL1 DNAAF11 DNAJA2 DNAJB1 DNAJB11 DNAJB12 DNAJC10 DNAJC11 DNAJC13 DNAJC14 DNAJC15 DNAJC25 DNAJC8 DNASE2 DNM1L DNMT1 DNTTIP1 DNTTIP2 DOCK9 DOK2 DOP1A DPCD DPF2 DPM1 DPM3 DPP4 DPP8 DPPA3 DPYS DR1 DRC8 DST DSTN DTD2 DTNB DUSP1 DUSP12 DUSP14 DUSP19 DUSP23 DYNC1I2 DYNLL1 DYNLT3 ECD ECHDC2 ECHS1 EDC3 EDC4 EEA1 EEF1A1 EEF1A2 EEF1B2 EEF1E1 EEF1G EEF2K EFHD1 EFR3A EIF1 EIF1AD EIF2AK4 EIF2B1 EIF2B2 EIF2S1 EIF2S2 EIF2S3 EIF3D EIF3G EIF3H EIF3I EIF3J EIF3K EIF3L EIF4A1 EIF4A3 EIF4E2 EIF4G2 EIF4G3 EIF5A EIF5B ELAVL1 ELL2 ELOC ELOVL2 ELSPBP1 ENOX2 ENPP1 ENPP5 ENSA ENY2 EPB41 EPB41L2 EPB41L4B EPHA4 EPS15L1 ERBB2 ERCC3 ERCC8 ERGIC1 ERGIC2 ERICH5 ERLEC1 ERMAP ERMP1 ESCO2 ESD ESRP1 ESRRG ESS2 ETF1 ETFA ETFDH ETFRF1 ETHE1 ETNPPL EWSR1 EXO5 EXOC1 EXOC4 EXOSC1 EXOSC2 EXOSC3 EXOSC9 EXPH5 EXT2 EYA3 EZH2 EZR FAF1 FAM107B FAM114A2 FAM13C FAM149A FAM151B FAM174A FAM199X FAM204A FAM216A FAM222B FAM32A FAM3C FAM50A FAM76A FANCB FANCF FANCI FANCL FARP1 FARSA FARSB FASTKD1 FASTKD2 FASTKD3 FASTKD4 FAU FBL FBLL1 FBLN2 FBXL4 FBXO27 FBXO28 FBXO33 FBXO38 FBXO8 FBXW2 FCGR2B FCHO1 FEM1B FERMT2 FERRY3 FEZ1 FGD6 FGFR1 FGL2 FH FHIP2A FHL1 FKBP11 FKBP15 FKBP1B FKBP3 FKBP4 FKBPL FLRT3 FMNL2 FMR1 FNBP4 FNTB FOLH1 FOS FRG1 FRYL FRZB FST FUNDC1 FUT8 FXR1 FXYD4 FYCO1 FYN FYRD1 G2E3 G6PD GABARAP GABARAPL2 GADD45GIP1 GALC GALNS GALNT11 GALT GATA6 GATAD2A GATC GCC2 GCLM GCSH GDAP2 GDE1 GDF11 GDI2 GEMIN4 GET1 GFER GGA2 GGACT GGCT GGH GGTA1 GHITM GINS1 GINS3 GJA1 GJC3 GK GLB1L2 GLE1 GLMN GLMP GLOD4 GLRX GLRX2 GLRX3 GLRX5 GLT1D1 GMFB GMNN GNAI2 GNL3L GNPAT GNPDA1 GNPTAB GOLGA2 GOLGA5 GOLM2 GOLPH3L GOLT1B GON7 GOPC GORASP2 GOSR1 GOT1 GPAM GPATCH4 GPBP1 GPC1 GPD1L GPHRB GPI GPN1 GPN3 GPT2 GPX5 GRHL2 GRHPR GRIN2C GRIP1 GRK5 GRPEL1 GRSF1 GSC GSK3B GSN GSTO1 GTF2A2 GTF2B GTF2F1 GTF2F2 GTF2H1 GTF2I GTF2IRD1 GTF3A GTF3C1 GTF3C6 GTPBP10 GTPBP4 GTPBP8 GUF1 H2AC21 H2AZ2 H3-3A H3C14 H4C13 HAAO HACD3 HADHB HAGH HARS2 HAS1 HAT1 HAUS2 HAX1 HBE1 HBM HCFC1 HCST HDAC1 HDAC9 HDDC2 HDLBP HEATR1 HEATR5B HEBP1 HECTD1 HENMT1 HIGD1A HINT1 HIPK1 HIRA HMBS HMGB2 HMGCS1 HMGN4 HMGN5 HMMR HNRNPA1 HNRNPA2B1 HNRNPA3 HNRNPDL HNRNPF HNRNPH1 HNRNPH3 HNRNPK HNRNPU HOGA1 HOOK2 HOXB7 HOXD8 HPSE2 HSD17B10 HSD17B14 HSDL2 HSF2BP HSP90AA1 HSP90B1 HSPA4 HSPA8 HSPE1 HSPH1 HTR4 HUWE1 HYCC1 HYPK IAH1 ICE1 ID2 ID4 IDE IDH1 IDH3A IDH3B IDI1 IFI30 IFITM3 IFRD1 IFT38 IFT57 IGBP1 IGF1R IK IL12A IL17RE IL1RAPL1 IL27RA IL4R IL6 ILF2 ILRUN IMMT IMP4 IMPDH2 ING2 INO80C INPP1 INPP5B INTS1 INTS10 INTS2 INTS8 IP6K2 IPO5 IQCB1 IQGAP2 IRAK2 IRF3 ISCA2 ISG20L2 ISOC1 IST1 ITCH ITFG2 ITGB6 ITM2C ITSN1 IWS1 JAK2 JARID2 KARS1 KAT5 KAT7 KAT8 KBTBD4 KCNA3 KCNJ4 KCTD1 KCTD10 KCTD5 KCTD9 KDM3A KDM5C KDM6A KHDC4 KHDRBS3 KIAA1217 KIF11 KIF18A KIF18B KIF20A KIF4A KIFBP KLF4 KLHDC3 KLHL20 KLHL28 KLHL41 KMT5A KPNA3 KPNA4 KPNA6 KPNB1 KREMEN1 KRT10 KRTAP17-1 KTN1 KXD1 KYAT1 KYAT3 LAMA4 LAMB1 LAMP1 LAMTOR4 LAMTOR5 LARP4 LAS1L LAT LCMT1 LDHA LDHB LENG1 LEO1 LEPROT LGALS3 LGMN LHX1 LIG3 LILRB3 LIMD1 LIN37 LIN7B LIN9 LINS1 LIPE LLPH LMAN1 LMO7 LMTK2 LONP2 LONRF1 LPIN2 LRCH4 LRP2 LRP6 LRRC28 LRRC59 LRRCC1 LRRFIP2 LRRK1 LRWD1 LSM3 LTAP1 LUC7L2 LUC7L3 LXN LYAR LYPD6B LYRM1 LYRM7 M6PR MAB21L1 MAF1 MAGED1 MAGI1 MAGOHB MAGT1 MAK16 MALT1 MAN1A2 MAN2B1 MAN2C1 MANEA MAP1A MAP1LC3B MAP2K7 MAP3K4 MAP4 MAPK1 MAPK1IP1L MAPK6 MAPKAPK2 MAPKAPK3 MAPRE1 MARCKS MARK1 MATR3 MAX MBD3 MBD3L5 MBD4 MBTPS1 MCCC1 MCCC2 MCHR1 MCL1 MCM4 MCMBP MDH2 MDP1 ME1 ME2 MED10 MED13L MED14 MED18 MED19 MED21 MED25 MED28 MED8 MEGF9 MELK MEN1 MESD METAP2 METTL13 METTL21A METTL22 METTL4 METTL6 METTL8 METTL9 MFAP1 MFSD12 MFSD8 MGAT3 MGAT4B MGME1 MGST2 MIA2 MIA3 MIB2 MICOS10 MICOS13 MICU1 MICU2 MICU3 MIMS2 MINDY1 MINDY3 MIOS MIPEP MIS18BP1 MITD1 MKKS MKLN1 MKNK1 MKRN1 MKRN2 MLH3 MLLT3 MMUT MNAT1 MND1 MOB4 MOCS3 MOGAT1 MORC2 MORF4L1 MORF4L2 MORN2 MPHOSPH8 MPHOSPH9 MPP3 MPZL1 MPZL2 MREG MRFAP1 MRPL11 MRPL14 MRPL16 MRPL17 MRPL20 MRPL21 MRPL24 MRPL28 MRPL3 MRPL4 MRPL46 MRPL47 MRPL58 MRPL9 MRPS11 MRPS17 MRPS18C MRPS22 MRPS23 MRPS26 MRPS28 MRPS33 MRPS6 MRPS7 MRRF MRTO4 MSH3 MSMB MSMO1 MSTO1 MT-CYB MT1A MTARC1 MTCH1 MTCH2 MTDH MTFMT MTFR1 MTIF3 MTMR2 MTMR4 MTMR7 MTO1 MTPAP MTRES1 MTREX MTRF1L MTURN MUC20 MYBL1 MYCBP MYCBP2 MYCN MYEF2 MYH10 MYL6 MYNN MYO10 MYO1B MYO1H MYO5A MYOF MZT1 N4BP1 N4BP2L2 NAA10 NAA11 NAA15 NAA20 NAA25 NAA35 NAA38 NAA50 NAALAD2 NACA NAGK NAMPT NANS NAP1L1 NAP1L4 NARS1 NCAM1 NCAPD2 NCF2 NCOA1 NCOA4 NCOA6 NCOA7 NDC80 NDFIP2 NDUFA10 NDUFA12 NDUFA13 NDUFA2 NDUFA3 NDUFA5 NDUFA6 NDUFA8 NDUFA9 NDUFAB1 NDUFAF5 NDUFAF7 NDUFB1 NDUFB6 NDUFB7 NDUFB8 NDUFS1 NDUFS3 NDUFS4 NDUFS6 NDUFV2 NEDD4L NEFM NEK1 NEK7 NEK9 NELFA NELFCD NEMP1 NET1 NFATC3 NFIA NFIC NFIX NFX1 NFYB NFYC NIFK NIP7 NIT2 NKAP NMD3 NME1 NME2 NME6 NMNAT1 NMT1 NOB1 NOC4L NOL11 NOP2 NPEPPS NPRL2 NPTN NR1D2 NR2C1 NRAS NRBF2 NRDC NRG1 NRIP3 NSMCE4A NSRP1 NSUN2 NSUN3 NSUN6 NTAQ1 NTRK2 NUCB2 NUCKS1 NUCLEOLIN NUDT16 NUDT21 NUDT4 NUDT5 NUDT6 NUDT7 NUDT9 NUFIP1 NUP133 NUP155 NUP160 NUP188 NUP205 NUP210 NUP214 NUP42 NUP43 NUP50 NUP54 NUS1 NUSAP1 NVL OAT OAZ1 OCIAD1 ODAD3 ODF2L OGA OGG1 OGT OLA1 OLFML3 OOSP2 OPA1 OR10J1 OR1A1 OR1J1 OR3A2 OR4C16 OR52J3 OR56A4 ORAI1 ORC1 ORMDL2 OSBPL1A OSTF1 OTP OTUD1 OTUD5 OTUD7B OXA1L OXNAD1 OXSM PA2G4 PAAF1 PABIR1 PABIR2 PABPC1 PABPC3 PABPC4 PAFAH1B1 PAGE4 PAIP2 PAK1 PAK1IP1 PAK2 PALS1 PAM16 PAN3 PAPOLA PAQR5 PAQR8 PARD3 PARL PARP2 PAXIP1 PBK PBRM1 PBX2 PCBD1 PCBP2 PCCB PCDHB15 PCGF5 PCID2 PCNX1 PCP4L1 PCYOX1 PDAP1 PDCD2L PDCD4 PDCD5 PDCL3 PDE8A PDF PDGFA PDHA1 PDHX PDIA3 PDIA4 PDIA5 PDIA6 PDK3 PDLIM5 PDZD11 PECR PELI2 PET100 PEX11B PEX12 PEX16 PGAM1 PGAM4 PGAP3 PGM1 PGM2L1 PGM3 PGM5 PGP PGRMC1 PGRMC2 PHF1 PHLDA1 PHLPP1 PHRF1 PIAS1 PIGB PIGN PIGV PIGY PIK3C2B PIK3C3 PIK3CA PIK3CB PIK3R4 PIMREG PIP4K2A PIP4K2C PITPNA PITPNB PITPNM2 PKIA PKP2 PLA2G12B PLA2G7 PLEKHA1 PLEKHB2 PLEKHG4 PLEKHO2 PLIN2 PLK4 PLPBP PLPP1 PLRG1 PLS1 PLS3 PMEPA1 PMPCB PNP PNPLA2 PNPLA4 PNPT1 POC5 PODN POGLUT1 POLD3 POLDIP2 POLDIP3 POLE2 POLG POLR2B POLR2H POLR2I POLR2K POLR2L POLR2M POMP PON2 POU2F1 POU3F1 PP2D1 PPARD PPAT PPCDC PPIC PPIG PPIH PPIP5K2 PPL PPM1A PPP1R2 PPP1R35 PPP1R8 PPP1R9A PPP2CA PPP2R2A PPP2R5C PPP3CC PPP4R2 PPP4R3A PPP6R3 PPRC1 PPWD1 PRAP1 PRDM4 PRDM5 PRDX1 PRDX2 PRDX3 PRDX4 PRELID1 PREP PRKAA2 PRKAR1A PRKCI PRKD3 PRMT7 PRMT9 PRNP PRP4K PRPF3 PRPF31 PRPF38A PRPF38B PRPF4 PRPF8 PRPS1 PRPSAP2 PRRC2C PRSS12 PRSS55 PRXL2C PSEN1 PSENEN PSMA3 PSMA4 PSMA5 PSMA6 PSMB4 PSMB9 PSMC2 PSMC3 PSMC5 PSMD1 PSMD11 PSMD12 PSMD13 PSMD8 PSMF1 PSPC1 PSPH PTBP1 PTBP3 PTCD2 PTCD3 PTGES3 PTGFRN PTGR2 PTH2 PTK2 PTP4A2 PTPA PTPMT1 PUM2 PUS1 PUS10 PWP1 PYGL QRSL1 QSOX1 RAB10 RAB11A RAB11FIP4 RAB13 RAB14 RAB1A RAB24 RAB2A RAB34 RAB38 RAB39B RAB3GAP2 RAB3IP RAB4B RAB6B RAB7A RABEP1 RABEPK RABGGTB RACGAP1 RAD23B RAD50 RAD51AP1 RAD51C RAD54B RAE1 RAET1E RAF1 RALGAPB RALGPS2 RANBP1 RANBP2 RANBP3 RANBP9 RAP1A RARB RARS2 RASA1 RASSF2 RASSF6 RASSF8 RBBP9 RBFA RBFOX2 RBKS RBM15B RBM17 RBM18 RBM34 RBM39 RBM4 RBM47 RBM48 RBM5 RBM8A RBMX RBPJ RBPMS2 RCBTB2 RCC2 RCCD1 RCSD1 REEP3 REEP4 REPS1 RERE RESF1 REV1 REX1BD RFC1 RFC3 RFC5 RGMB RGN RGS12 RHBDF1 RHEB RHOT1 RIDA RIMKLB RIPK2 RIPK4 RLIG1 RNASE12 RNASEK RNF10 RNF11 RNF111 RNF139 RNF14 RNF145 RNF149 RNF19A RNF214 RNF215 RNF38 RNF7 RNFT1 RNMT RPE RPL10A RPL10L RPL12 RPL13A RPL14 RPL17 RPL19 RPL22 RPL22L1 RPL23A RPL26 RPL28 RPL30 RPL31 RPL35A RPL36A RPL7 RPL7A RPL8 RPL9 RPLP0 RPLP1 RPN1 RPP30 RPP40 RPS10 RPS12 RPS15A RPS17 RPS18 RPS19 RPS2 RPS24 RPS25 RPS27A RPS3A RPUSD4 RRAGC RRAS2 RRM1 RRM2 RRP15 RSL1D1 RSPRY1 RTF1 RTF2 RTN4 RTN4IP1 RTP1 RUFY3 RUNX1T1 RUVBL2 RWDD1 RXYLT1 RYBP RYK S100A11 S100A16 SAAL1 SACK1B SACM1L SAE1 SAFB SAMD1 SAP30L SAR1A SATB1 SBDS SCAMP1 SCAMP4 SCAMP5 SCCPDH SCD SCFD1 SCNM1 SCNN1D SCPEP1 SCYL3 SDCBP2 SDF2 SDHAF2 SEC22A SEC22C SEC31A SEC61A1 SEC61B SEC61G SEC63 SECISBP2 SELENOK SELP SEPTIN7 SEPTIN9 SERBP1 SERGEF SERINC3 SERPINB1 SERPINB8 SERPINC1 SERPINF1 SETD3 SETD5 SETDB1 SETX SF3B1 SF3B2 SF3B5 SFMBT1 SFR1 SFT2D1 SFT2D2 SFXN1 SFXN4 SGO1 SH3D19 SH3GLB1 SH3GLB2 SH3PXD2B SHMT2 SIAH1 SIGMAR1 SIRT3 SKA2 SKA3 SKIC8 SKIL SLBP SLC13A5 SLC14A2 SLC15A1 SLC16A1 SLC19A3 SLC23A2 SLC25A15 SLC25A17 SLC25A20 SLC25A26 SLC25A28 SLC25A32 SLC25A33 SLC25A36 SLC25A43 SLC25A53 SLC30A6 SLC34A2 SLC35A5 SLC36A3 SLC38A9 SLC40A1 SLC41A1 SLC46A3 SLC49A3 SLC4A1AP SLC5A1 SLC5A9 SLC67A1 SLC6A8 SLC71A1 SLC7A14 SLC7A7 SLC7A8 SLC7A9 SLC9A6 SLC9D1 SLCO2A1 SLCO4C1 SLF1 SLMAP SLTM SLU7 SMAP1 SMARCA2 SMARCA5 SMARCAD1 SMARCC1 SMC1A SMC3 SMC6 SMIM11 SMIM8 SMPD4 SMPDL3A SNAP29 SNAPC1 SNAPC3 SNN SNRNP25 SNRNP40 SNRPA SNRPB2 SNRPD1 SNRPD3 SNRPF SNRPN SNU13 SNX1 SNX24 SNX30 SNX33 SNX5 SNX6 SNX7 SORBS1 SORBS3 SORD SOWAHB SOX15 SP1 SPAST SPATA24 SPCS1 SPCS2 SPCS3 SPDL1 SPG21 SPHKAP SPIC SPO11 SPPL3 SPRING1 SPRYD7 SPTLC2 SQSTM1 SREK1 SRM SRP14 SRP19 SRP72 SRP9 SRPK2 SRRM1 SRSF10 SRSF4 SRSF5 SRSF7 SRSF9 SS18L2 SSB SSBP1 SSR4 SSRP1 ST13 ST3GAL5 ST6GALNAC1 ST6GALNAC2 ST7L STAG2 STAM2 STAT2 STAT3 STAT5B STBD1 STC2 STIP1 STK16 STK24 STK25 STOML2 STOX1 STRADB STRBP STT3A STT3B STX12 STX17 STYX SUCLG2 SUGT1 SUMF1 SUMO2 SUPV3L1 SYNJ2 TACO1 TADA1 TADA3 TAF13 TAF15 TAF1B TAF1D TAF4 TAF5 TAF9 TAOK3 TARBP1 TARS1 TARS2 TASP1 TATDN1 TATDN3 TAX1BP1 TAX1BP3 TBC1D19 TBC1D20 TBC1D31 TBC1D5 TBC1D9 TBC1D9B TBCA TBCB TBCC TBXAS1 TCEA1 TCEAL4 TCERG1 TCF12 TCL1B TCOF1 TCP1 TCTN2 TCTN3 TDRD3 TEAD1 TENT2 TERB2 TERF1 TES TET1 TEX10 TEX2 TEX30 TFAP2C TFAP2D TFB1M TFDP1 TFDP2 TFG TFPI2 THAP6 THOC3 THYN1 TIAL1 TIMCC TIMM10B TIMM17B TIMM23 TIMM8A TIMP2 TJP2 TLCD1 TLE1 TM9SF3 TMBIM1 TMBIM4 TMC5 TMED10 TMED9 TMEM101 TMEM106C TMEM126A TMEM126B TMEM131 TMEM132B TMEM161B TMEM187 TMEM208 TMEM218 TMEM248 TMEM254 TMEM256 TMEM37 TMEM38B TMEM39A TMEM40 TMEM42 TMEM47 TMEM51 TMEM59 TMLHE TMOD3 TMPO TMSB4X TMX2 TNFRSF21 TNFRSF9 TNNI3 TNPO3 TOE1 TOMM20 TOMM22 TOMM7 TOP2A TOP2B TOR1B TOX4 TPCN1 TPD52 TPM1 TPM3 TPMT TPRKB TPX2 TRAF3IP2 TRAIP TRAPPC2 TRAPPC3 TRAPPC5 TRAPPC6B TRAPPC8 TRIM24 TRIM33 TRIM35 TRIM50 TRIM60 TRIML2 TRIOBP TRIP11 TRIP4 TRMT10A TRMT10B TRMT10C TRMT6 TRNT1 TRPT1 TRPV2 TSC22D2 TSLIG3A TSPAN1 TSPAN13 TSPAN17 TSPAN3 TSPAN6 TSTD1 TTC1 TTC21B TTC8 TTI1 TTI2 TTLL12 TTLL4 TTYH2 TUBA3D TUBA4A TUBD1 TUBGCP6 TUSC2 TWF1 TXLNA TXN TXNDC17 TXNDC5 TXNL4A TYW3 TYW5 UACA UAP1 UBA2 UBA5 UBA52 UBALD2 UBASH3B UBB UBE2B UBE2E1 UBE2K UBE2N UBE2Q1 UBE2R2 UBE2T UBE2V1 UBE3A UBE3C UBL3 UBOX5 UBR1 UBR7 UBTD2 UBXN4 UBXN6 UCHL5 UCK1 UCK2 UCN3 UCP2 UIMC1 ULK1 UNC45A UNC45B UNC5A UQCC2 UQCR11 UQCRB UQCRC1 UQCRC2 UQCRH URM1 USE1 USF2 USF3 USO1 USP10 USP15 USP30 USP32 USP34 USP47 USP48 USP5 USP7 USP8 USP9X UTP14A UTP15 UTP18 UTP20 UTP4 VAMP4 VANGL1 VAPB VBP1 VEGFB VEZF1 VHL VIM VIRMA VKORC1L1 VMA21 VMP1 VNN1 VPS13C VPS26B VPS29 VPS33A VPS39 VPS41 VPS4B VPS53 VPS54 VRK1 VTA1 VTI1B VWA8 WAC WAPL WARS1 WARS2 WASF2 WASHC4 WASHC5 WBP4 WDHD1 WDR12 WDR17 WDR20 WDR26 WDR36 WDR41 WDR43 WDR44 WDR45B WDR48 WDR5 WDR55 WDR75 WDR77 WDR82 WFDC1 WIPI2 WNT5B WWC1 WWP1 WWTR1 XPA XPNPEP2 XPO4 XPO7 XRCC4 XRCC5 XRCC6 XRN1 XTBD1 YBX1 YBX3 YIPF3 YLPM1 YPEL1 YWHAE YWHAZ ZBED5 ZBTB10 ZBTB47 ZC2HC1A ZC3H14 ZC3H15 ZC3H8 ZC3HC1 ZCCHC17 ZDHHC23 ZDHHC6 ZFAND3 ZFAND5 ZFAND6 ZFP30 ZFP42 ZFP64 ZFP91 ZFYVE1 ZFYVE16 ZKSCAN1 ZMIZ1 ZMYND10 ZMYND11 ZNF106 ZNF107 ZNF133 ZNF165 ZNF18 ZNF182 ZNF185 ZNF207 ZNF217 ZNF22 ZNF354A ZNF385A ZNF501 ZNF503 ZNF518B ZNF567 ZNF583 ZNF593 ZNF613 ZNF710 ZNF75D ZNF789 ZNF79 ZRANB2 ZSCAN16 ZW10 ZWILCH ZYG11A

Column: 12864_2018_5237_MOESM2_ESM.xlsx-Original_data-Unnamed_14
Genes (1493): A2ML1 ABCB10 ABCC3 ABHD17C ABHD18 ABHD2 ABI1 ABT1 ACADL ACADSB ACADVL ACAT2 ACBD6 ACER3 ACLY ACO2 ACOT13 ACOT6 ACOX1 ACP6 ACTL6A ACTR3 ACTR6 ACTR8 ACVR1B ADAM10 ADAMDEC1 ADAMTS1 ADAMTS8 ADAT2 ADAT3 ADGRF1 ADM ADNP ADRA1D AFDN AFF4 AGXT2 AHNAK AIG1 AKAP12 AKAP5 AKAP9 AKIRIN1 ALDH18A1 ALDH1L2 ALDH3B1 ALDH6A1 ALDOB ALG12 ALG14 ALG5 ALG8 ALKBH2 ALMS1 ALPP AMDHD2 AMZ2 ANAPC1 ANAPC15 ANAPC5 ANGEL2 ANKMY2 ANKRD27 ANKRD29 ANKRD46 ANKRD49 ANP32E ANXA2 ANXA8 AP5M1 AP5S1 APIP APLF APOA1 APOA2 APOH APOO APPL2 ARF4 ARFGEF1 ARGFX ARHGAP8 ARIH1 ARIH2 ARK2N ARL10 ARL5B ARMC1 ARMH3 ARPC1A ARPP19 ARV1 ASAH1 ASB3 ASB6 ASCC3 ASNS ASPM ATAD1 ATAD2 ATF7IP ATP10D ATP11B ATP12A ATP1A3 ATP5F1E ATP5IF1 ATP5MC1 ATP5MG ATP5MK ATP5PF ATP6AP2 ATP6V0D2 ATP6V1A ATP6V1B1 ATP6V1G3 ATRAID ATRIP ATXN3 B4GALNT1 BABAM2 BAD BAIAP2 BAK1 BANF1 BASP1 BBLN BBX BCAT1 BCL10 BCLAF1 BDNF BET1 BEX1 BEX3 BICC1 BIN1 BLM BLTP3B BMAL1 BMPR1A BNIP2 BOLA1 BOLA3 BORCS7 BPTF BRAF BRDT BRI3 BTBD10 BTF3L4 BTG1 BTG3 BUD13 BUD23 C1GALT1C1 C1orf174 C1orf21 C1orf210 C6orf47 C6orf62 CA13 CACNA2D1 CACYBP CADPS2 CALM1 CALU CAMK2G CAND1 CAPN3 CAPRIN1 CASP3 CASP6 CASP7 CASTOR1 CATSPER2 CCDC138 CCDC18 CCDC182 CCDC186 CCDC42 CCDC91 CCN2 CCND1 CCNH CCNY CCPG1 CCT4 CCT6B CD164 CD24 CD36 CD47 CD55 CD59 CD63 CD68 CD86 CDC25C CDC37L1 CDC42EP4 CDC42SE2 CDC45 CDK1 CDK2AP1 CDK7 CDK8 CEBPZ CELSR2 CENPB CENPK CENPU CEP120 CEP126 CEP152 CEP44 CEP55 CEP68 CEP78 CERS1 CERS5 CERS6 CFAP70 CFAP96 CFL2 CHAC1 CHCHD2 CHML CHMP4B CHPT1 CHTOP CHURC1 CIMIP2A CISD1 CKAP2 CKAP2L CKS2 CLDN1 CLDN4 CLDN8 CLDND1 CLIC4 CLK1 CLMB CLNS1A CLPTM1L CLTA CLTC CMPK1 CMTM7 CNOT1 CNOT2 CNOT7 CNPY2 CNTD1 CNTLN COA4 COG2 COL1A2 COL3A1 COPB2 COPS2 COPS4 COPS5 COQ2 COQ6 CORO1B CORO7-PAM16 COX11 COX15 COX16 COX4I1 COX6C COX7A2 COX7C COX8C CPEB4 CPVL CREB3L2 CREM CRLS1 CSDE1 CSNK1A1 CSNK1G1 CSNK2A1 CSNK2B CST6 CSTF3 CTNNA2 CTNNAL1 CTSH CTSL CTTNBP2NL CUL1 CUTC CXCL14 CXorf49B CYCS CYP26A1 CYP51A1 CYRIB CYSTM1 DAB2 DAP3 DARS1 DBF4 DBI DCN DCTN6 DDB2 DDC DDIT4L DDOST DDX17 DDX18 DDX19B DDX20 DDX27 DDX46 DDX52 DECR2 DEGS1 DENND10 DENND1B DENND4C DENR DERA DERL1 DET1 DHTKD1 DHX15 DHX29 DHX32 DIABLO DLC1 DLG3 DMD DNA2 DNAAF11 DNAJA1 DNAJA2 DNAJB11 DNAJB14 DNAJB6 DNAJC10 DNAJC14 DNAJC15 DNAJC25 DNASE2 DNMT1 DNMT3B DNPH1 DOCK9 DOP1A DPCD DPF2 DPP8 DPPA3 DPYS DR1 DRC8 DST DTD2 DTNB DUSP1 DUSP14 DYNC1H1 DYNC1I2 DYNC1LI1 DZIP1 EAF2 ECHS1 EEF1A1 EEF1A2 EEF1E1 EEF2KMT EFHD1 EFNB2 EFR3A EGFL8 EGLN1 EGLN2 EHMT2 EIF1 EIF1AX EIF2AK3 EIF2AK4 EIF2B1 EIF2B3 EIF2S1 EIF2S2 EIF3D EIF3H EIF3J EIF3L EIF4A1 EIF4E2 EIF4G2 EIF4G3 EIF5A2 EIF5B ELAVL1 ELOC ELOVL2 EMSY ENOX2 ENY2 EOGT EP400 EPB41 EPHA4 ERBB2 ERCC3 ERCC8 ERGIC2 ERLEC1 ERMP1 ESCO2 ESRP1 ETF1 ETFA ETFDH ETHE1 ETNPPL EXOC1 EXOC4 EXOSC1 EXOSC2 EXOSC9 EXPH5 EZH2 FAF1 FAM107B FAM114A2 FAM149A FAM169A FAM199X FAM220A FAM32A FAM3C FAM76A FANCL FARP1 FARS2 FARSA FAU FBL FBLN1 FBLN2 FBXL20 FBXL4 FBXO27 FBXO28 FBXO33 FBXO38 FBXO5 FBXW2 FCGR2B FDPS FEM1B FEZ1 FGD6 FKBP11 FKBP3 FKBP5 FMR1 FNBP4 FNTB FOLH1 FOS FRG1 FRYL FRZB FSBP FTSJ1 FXYD4 FYCO1 FYRD1 GAB2 GABARAP GABBR1 GADD45GIP1 GALC GALNS GATA6 GCC2 GCLM GCSH GFER GFM2 GGTA1 GINS3 GJA1 GK GLB1L2 GLE1 GLMN GLOD4 GLRX GLRX5 GLYAT GMFB GMNC GNL3L GNPAT GNPDA1 GOLGA1 GOLGA2 GOLGA5 GOLM2 GON7 GOPC GORASP2 GOSR2 GPBP1 GPC1 GPN1 GPX6 GRIN2D GRK5 GRPEL1 GSKIP GSTO1 GTF2A2 GTF2B GTF2F2 GTF2H1 GTF2I GTF3A GTF3C6 GTPBP10 H1-8 H2AZ2 H3C14 HAGH HAT1 HAUS2 HBE1 HBM HBP1 HCFC1 HDAC1 HDAC9 HDDC2 HEATR1 HEATR5B HEBP1 HECTD1 HIGD1A HIPK1 HIVEP1 HK2 HLA-DRB3 HLX HMBS HMGB2 HMGCS1 HNRNPA1 HNRNPA1L2 HNRNPA3 HNRNPDL HNRNPH1 HNRNPH3 HNRNPK HNRNPR HNRNPU HOXB7 HPSE2 HSD17B10 HSD17B14 HSDL2 HSF2BP HSP90AA1 HSPA4 HSPA8 HSPE1 HYCC1 HYPK IAH1 IDE IDH1 IDH3A IDI1 IFI30 IFITM3 IFT81 IGBP1 IGF1R IK IL17RD IL17RE IL4R IL6 ILK IMP3 IMP4 INAFM1 INO80C INPP5D INTS1 INTS8 IP6K2 IQCB1 IQGAP2 IREB2 IRF3 IRF9 ISCA2 ISG20L2 ISY1 ITM2C JARID2 KAT2B KAT8 KBTBD4 KCNA5 KCTD1 KCTD5 KCTD9 KDM3A KDM5B KDM5C KDM8 KHDRBS3 KIAA1217 KIF18A KIF23 KIF5B KIFBP KLF5 KLHL13 KLHL28 KLHL41 KPNA3 KPNA4 KPNA6 KRR1 KRT27 KTN1 KYAT3 LAMB1 LAMTOR4 LAMTOR5 LARP4 LAS1L LAT LDHB LEO1 LIG3 LILRA6 LIMD1 LIN9 LIPA LMCD1 LMTK2 LONP2 LONRF1 LRP2 LRP6 LRRC28 LRRFIP2 LRRK1 LSM14A LSM3 LTAP1 LUC7L3 LXN LYPD6B MAGEB10 MAGI1 MAGT1 MAK16 MALT1 MAMDC4 MAML3 MANEA MAP10 MAP1LC3B MAP2K2 MAP3K4 MAP4 MAP4K3 MAP7 MAPK1 MAPK1IP1L MAPK6 MAPKAPK3 MAPRE2 MARCKS MATR3 MAX MBD3L5 MBTPS1 MCCC2 MCM8 MCMBP MDP1 MEAK7 MED14 MEGF9 MELK MEN1 METAP2 METTL21A METTL22 METTL6 METTL8 METTL9 MFAP1 MFSD12 MGAT4B MGST2 MIA2 MIA3 MICOS10 MICOS13 MICU1 MICU3 MID2 MIDEAS MIMS2 MINDY1 MKI67 MKRN1 MKRN2 MLLT3 MMUT MOB4 MOGAT1 MORF4L1 MORN2 MPHOSPH8 MPHOSPH9 MPZL1 MPZL2 MREG MRPL11 MRPL14 MRPL16 MRPL20 MRPL30 MRPL4 MRPL46 MRPL58 MRPL9 MRPS11 MRPS14 MRPS17 MRPS18C MRPS22 MRPS26 MRPS28 MRPS33 MRPS5 MSMO1 MT1A MTA2 MTARC1 MTCH2 MTDH MTFMT MTFR1 MTHFD2 MTIF3 MTMR2 MTPAP MTPN MTRES1 MTREX MTRF1L MXI1 MYCBP MYCN MYEF2 MYL6 MYNN MYO1B MYO5A MYOF N4BP1 N4BP2L2 NAA20 NAA25 NAA35 NAA38 NAA50 NAALAD2 NACA NAMPT NANS NARS1 NAXE NCAM1 NCOA1 NCOA4 NCOA6 NCOA7 NDC80 NDUFA12 NDUFA13 NDUFA2 NDUFA3 NDUFA5 NDUFA6 NDUFA8 NDUFA9 NDUFAB1 NDUFAF4 NDUFB1 NDUFB8 NDUFS3 NDUFS4 NDUFS6 NDUFV2 NEDD4L NEK7 NELFA NEMP1 NEURL3 NFATC3 NFIA NFKBIA NFYB NHSL2 NID2 NIP7 NLK NLN NMD3 NME1 NME2 NMNAT1 NOA1 NOB1 NOC4L NPEPPS NR2C1 NRBF2 NRDC NSRP1 NSUN6 NTAQ1 NTF4 NTHL1 NTRK3 NUCB2 NUCKS1 NUDT16 NUDT19 NUDT21 NUDT4 NUFIP1 NUMB NUP133 NUP205 NUP35 NUP50 NUP54 NUP85 NUS1 NUSAP1 NVL OAT OAZ1 ODAD3 OGA OGT OOSP2 OR10X1 OR1J1 OR1J4 OR2D3 OR4C16 OR56A4 OR5M11 OR8S1 ORAI1 OSBPL1A OSBPL8 OTUD1 OTUD7B OXNAD1 OXSM P4HA2 P4HTM PA2G4 PABIR1 PABIR2 PABPC4 PAFAH1B1 PAGE4 PAIP2 PAK1 PALLD PALS1 PAM16 PAN3 PAPOLA PAQR5 PAQR8 PARD3 PARG PARP11 PARP2 PARP4 PAXIP1 PBK PBRM1 PCBP2 PCCB PCGF5 PCNX1 PCYOX1 PDCD4 PDCD5 PDCL3 PDE8A PDF PDGFA PDHA1 PDHX PDIA4 PDK3 PDS5B PECR PEX12 PEX16 PGM2L1 PGM3 PGM5 PGP PGRMC1 PGRMC2 PHLPP1 PHPT1 PHYHIPL PIAS1 PIBF1 PICK1 PIEZO2 PIGQ PIGY PIK3C3 PIK3CA PIK3CB PIK3R3 PIK3R4 PIP4K2A PKD1L3 PKIA PKP3 PLA2G12A PLA2G4D PLA2G7 PLAU PLEKHA1 PLEKHB2 PLEKHG2 PLEKHG4 PLK4 PLPBP PLS1 PLS3 PMEPA1 PMPCB PMVK PNISR PNP PNPLA2 PNPLA4 PNPT1 POC5 POGK POGLUT1 POGZ POLD1 POLD3 POLDIP3 POLE2 POLR1A POLR2B POLR2F POLR2H POLR2K POLR2L POLR3D POLR3GL POMP PON2 POU2F1 PPAT PPEF2 PPFIA1 PPIP5K2 PPM1A PPP1R15A PPP2CB PPP3CC PPP6R3 PPWD1 PRAMEF15 PRAP1 PRDX3 PRDX4 PREP PRICKLE2 PRKCI PRMT9 PROB1 PRP4K PRPF31 PRPF38B PRPF39 PRPS1 PRPSAP2 PRXL2A PSENEN PSMA3 PSMA5 PSMD12 PSMD8 PSMF1 PSPC1 PTBP1 PTGR2 PTK2 PTMS PTP4A2 PTPMT1 PTPN3 PUM2 PUS7 PWP1 PYGL QSOX1 R3HDM2 RAB10 RAB11FIP4 RAB13 RAB14 RAB21 RAB2A RAB35 RAB38 RAB3GAP2 RAB3IL1 RAB3IP RAB4B RAB5A RAB6A RABEP1 RABEPK RABGGTB RACGAP1 RAD51AP1 RAD51C RAD54B RAD9A RAF1 RALGAPB RANBP1 RANBP3 RANBP9 RAP1A RARS2 RASA1 RBBP9 RBFA RBM17 RBM18 RBM27 RBM33 RBM34 RBM39 RBM48 RBM4B RBM8A RBMS2 RBPJ RBPMS2 RCBTB2 RCC2 RCN2 RCSD1 REEP4 RERE REV1 REX1BD RFC5 RGL2 RGN RHNO1 RHOT1 RIDA RIMKLB RNASEK RNF11 RNF111 RNF149 RNF38 RNFT1 RNMT RO60 RPE RPL10 RPL10A RPL13A RPL14 RPL22 RPL22L1 RPL23A RPL26 RPL26L1 RPL28 RPL31 RPL35A RPL36A RPL36AL RPL8 RPL9 RPLP0 RPS10 RPS12 RPS15A RPS17 RPS23 RPS24 RPS27A RPS28 RPS3A RPS6 RPS7 RRAGC RRAS2 RRM1 RRM2 RRP36 RSL1D1 RTCB RTF1 RUNX1T1 RUVBL2 RWDD1 RYBP RYK S100A11 S100A7 SAAL1 SACM1L SAMD4B SAP30L SAR1A SBNO1 SCAF8 SCCPDH SCNM1 SCNN1D SCP2 SCYL3 SDHAF4 SDR9C7 SEC14L2 SEC24B SEC61A1 SEC61G SECISBP2 SEH1L SELENOK SENP6 SERBP1 SERINC1 SERINC3 SERPINB8 SETD3 SETX SF3B1 SFMBT1 SFT2D1 SFT2D2 SFXN1 SFXN4 SGO2 SGSM3 SH2D5 SH3GLB1 SHFL SIAH1 SIGMAR1 SIN3A SKA2 SKA3 SKIC8 SLAMF1 SLC16A1 SLC18A2 SLC19A3 SLC23A2 SLC25A15 SLC25A17 SLC25A24 SLC25A32 SLC25A36 SLC2A3 SLC30A6 SLC34A2 SLC35A5 SLC37A1 SLC38A9 SLC41A1 SLC49A3 SLC5A1 SLC66A3 SLC71A1 SLC7A14 SLC7A3 SLC7A7 SLC7A8 SLC7A9 SLC9D1 SLF1 SLMAP SMAP1 SMARCA5 SMARCAD1 SMARCD3 SMC4 SMC6 SMDT1 SMIM8 SMPD4 SMPDL3A SNAP23 SNAP29 SNAPC1 SNAPC3 SNAPIN SNRPD1 SNRPF SNU13 SNX25 SNX5 SNX6 SNX7 SOCS2 SOD2 SORD SOWAHB SOX15 SPCS1 SPCS2 SPDL1 SPG21 SPPL3 SPRY2 SPTLC2 SQSTM1 SRBD1 SRP14 SRP19 SRP9 SRRM1 SRSF10 SRSF6 SRSF7 SRSF9 SS18L2 SSU72 ST13 ST3GAL5 ST6GALNAC1 ST6GALNAC2 ST7L STAG2 STAM STAM2 STAT3 STAT5B STC2 STOML2 STRADB STRBP STT3A STX12 STX17 STYX SUCLG2 SUMF1 SUMO2 SUV39H2 TADA2A TADA3 TAF4 TAF9 TANK TAPT1 TARBP1 TASP1 TAX1BP1 TBC1D31 TBCA TBCC TBKBP1 TCEA1 TCERG1 TCF12 TCF7L2 TCN2 TCP1 TDRD3 TEAD1 TEAD3 TENT2 TES TEX10 TFAP2C TFDP1 TFPI2 TGS1 THYN1 TIAM2 TIGAR TIMCC TIMM10B TIMM8A TIMP2 TIPE3 TJP2 TLE1 TLK2 TMBIM4 TMED10 TMED3 TMEM106C TMEM131 TMEM161B TMEM248 TMEM37 TMEM40 TMEM42 TMEM47 TMEM59 TMEM87B TMLHE TMOD3 TMPO TNNI3 TOE1 TOMM20 TOMM22 TPM3 TPMT TPX2 TRAF3IP2 TRAP1 TRAPPC11 TRAPPC4 TRAPPC6B TRDMT1 TREM2 TRIM50 TRIM60 TRIML2 TRMT10A TRMT10B TRMT1L TRMT6 TRMU TRNT1 TRPV2 TSGA10IP TSPAN17 TSPAN3 TSPAN6 TSTD1 TTC1 TTC21B TTC27 TTC8 TTI1 TTYH2 TUFT1 TXLNA TXN TXNDC17 UBA2 UBA52 UBAC2 UBALD2 UBB UBE2D2 UBE2E1 UBE2K UBE2Q1 UBE2T UBE2V1 UBE3A UBE3C UBE4A UBR1 UBTD2 UBXN4 UBXN6 UCP2 UFD1 UIMC1 UNC45B UQCRH URI1 USE1 USP48 USP5 USP7 UTP15 UTP20 UTP23 VBP1 VDAC3 VEZF1 VHL VIRMA VNN1 VPS13C VPS29 VPS36 VPS4B VPS53 VPS54 VRK1 VTA1 VWA8 WAPL WASHC5 WDR18 WDR20 WDR26 WDR41 WDR48 WDR75 WFDC1 WNT5B WTAP WWC1 WWP1 XIAP XPA XPNPEP2 XPO4 XRCC5 XRN1 XTBD1 YBX3 YLPM1 YME1L1 YPEL5 ZBED5 ZBTB18 ZBTB47 ZBTB48 ZC2HC1A ZC3H15 ZCCHC17 ZDHHC12 ZDHHC6 ZFAND5 ZFAND6 ZFP30 ZFP42 ZFP64 ZFYVE1 ZMYND11 ZNF106 ZNF142 ZNF165 ZNF182 ZNF207 ZNF22 ZNF334 ZNF501 ZNF503 ZNF567 ZNF568 ZNF593 ZNF613 ZNF710 ZNF711 ZNF75D ZNF789 ZNF891 ZP2 ZRANB2 ZWILCH ZYG11A
